Source: Rummagene, which extracts columns of genes from supplementary tables. Genes are given as human symbols even where the study used another organism, and not in the table's order.

Genes (219): ACTR3B, ANLN, APH1B, APOE, AR, ARID1A, ASPM, ATAD2, ATOSA, ATP10B, AURKA, AURKB, AXIN1, AXIN2, BAD, BBC3, BLM, BMPR1B, BMPR2, BTG2, CACNA1D, CACNG6, CCL7, CCNA1, CCNA2, CCNB1, CCNE1, CD274, CD276, CD84, CDC20, CDC25A, CDC25C, CDC6, CDCA5, CDCA8, CDK1, CDK4, CDKN1A, CDKN2A, CDKN3, CEACAM5, CEACAM6, CFD, CHEK2, CHI3L1, CHRNA5, CKS1B, CLEC5A, CMKLR1, COL2A1, CXCL12, CXCL5, CYP4F3, DDB2, DDR2, DEPDC1, DKK1, DLGAP5, DLL1, DLL4, DSC2, DTX1, DTX3, DUSP4, E2F5, ECM2, EGLN2, EIF3B, ELK3, EP300, EXO1, EYA1, FGF13, FGF18, FHL1, FLI1, FOS, FOXM1, FREM2, FZD8, FZD9, GADD45A, GADD45B, GAS1, GGH, H2BC26, H3C10, HDAC1, HDAC10, HDAC5, HES1, HLA-B, HLA-C, HLA-DMA, HLA-DRB1, HLA-E, HOXA5, ID2, IGF1, IGF1R, IL11RA, IL1R2, IL20RB, IL22RA2, IL4R, IL6R, INHBB, ISM1, ITGB1, JAM2, KAT2B, KDR, KIAA0040, KIF11, KIF14, KIF2C, LEF1, LFNG, LPL, MAD2L1, MAF, MAP2K4, MAP3K12, MARCO, MCM2, MCM3, MELK, MFNG, MIS18A, MKI67, MLH1, MLLT3, MLPH, MMP9, MMRN2, MUC1, MUS81, MYBL2, MYCT1, NASP, NDC80, NEIL1, NEIL3, NETO2, NFATC1, NPEPPS, NR4A1, NUDT1, ORC6, PARP1, PARP2, PDGFRB, PECAM1, PGK1, PGR, PIK3CA, PIK3R1, PIK3R3, PIM1, PIP, PLA2G4A, PLAT, POLQ, PRC1, PSAT1, PSMB10, PSMB7, PTEN, PTGDS, PTTG1, PYCARD, RAC3, RAD51, RAD54L, RASAL1, RBL1, RFC4, RNASE2, RNF103, ROBO4, ROCK1, RRM2, SACK1D, SCUBE2, SFRP4, SHC2, SHMT2, SIGIRR, SIX1, SKA3, SLC44A4, SMAD3, SMAD5, SMC1B, SOCS3, SP1, SPC25, SPRY1, SUV39H2, TAPBP, TCEAL1, TFDP1, TFF1, TFF3, TGFB1, TGFB3, TLR4, TNKS2, TRIP13, TTK, TYK2, TYMS, UBE2C, UBE2T, VEGFA, WDR77, XRCC2, ZEB1
Column: 13058_2026_2330_MOESM1_ESM.xlsx-PABC_vs_non-PABC-DEGs_from_PABC-BF_vs_non-PABC

Genes (284): ACTR3B, ACVR1C, ADAM12, ADD1, ADM, ANGPT1, APH1B, APOE, ASPM, ATP10B, AURKA, AXIN1, BAIAP2L1, BAMBI, BBC3, BBOX1, BCL2, BDNF, BLM, BMP2, BMP5, BMP6, BMPR1B, BMPR2, BORCS7, CACNA1D, CACNA2D3, CACNG1, CACNG6, CCL4, CCL7, CCL8, CCNA1, CCNA2, CCNB1, CCNE1, CCR2, CCR5, CD19, CD1E, CD274, CD276, CD8B, CDC14A, CDC20, CDC25A, CDC25C, CDC6, CDCA8, CDH5, CDK4, CDKN1A, CDKN2A, CHEK2, CHIT1, CKS1B, CLDN3, COL2A1, COL7A1, COL9A3, COMP, CREBBP, CTSW, CXCL12, CXCL5, CXCR6, CYP4F3, DDB2, DDR2, DDX39A, DEPDC1, DKK2, DLGAP5, DLL3, DLL4, EDNRB, EGLN2, EIF3B, EMCN, ENPP2, EP300, ESPL1, ETV7, EXO1, EYA1, EYA2, EYA4, FAM124B, FANCF, FBN1, FGF13, FGF7, FGF9, FGFR4, FGL2, FLT3, FNBP1, FOS, FOXM1, FOXP3, FREM2, FZD10, FZD8, FZD9, GADD45A, GADD45B, GADD45G, GAS1, GATA4, GDF5, GGH, GHR, GNG4, GNLY, GRIN1, GRIN2A, GZMA, GZMH, GZMM, H2BC9, HAS1, HDAC1, HDAC10, HDAC2, HDAC5, HEG1, HES1, HGF, HLA-B, HLA-DMA, HLA-DRB1, HLA-E, HMGA1, HNF1A, HOXA7, HOXB13, IGF1, IKZF3, IL12RB2, IL13RA1, IL1R2, IL20RA, IL20RB, IL22RA2, IL2RA, IL2RB, IL4R, IL7R, INHBA, ISG15, ITGB1, KCNB1, KDR, KIF11, KIF14, KIF23, KIF2C, KLRK1, LEFTY2, LEMD1, LEP, LPL, LTBP1, MAD2L1, MAP2K4, MAP3K12, MAPK3, MARCO, MDM2, MELK, MET, MIS18A, MKI67, MLLT3, MMP14, MT1G, MTOR, MUC1, NASP, NDC80, NEIL2, NEIL3, NETO2, NOD2, NOTCH2, NOTCH3, NR4A1, NR4A3, NRXN1, NUDT1, PALB2, PARP1, PARP2, PAX5, PAX8, PBX3, PCK1, PDGFRB, PGK1, PIK3CA, PIK3CG, PIK3R3, PIK3R5, PIM1, PLA1A, PLA2G3, PLA2G4A, PLAT, PLCB4, POLQ, POPDC3, PPARG, PPARGC1A, PPP2CB, PRF1, PRKCB, PRKDC, PSAT1, PSMB7, PTGS2, PTTG1, RAD51, RAD54L, RASAL1, RASGRF1, RBL1, RBL2, RFC4, RNASE2, RNF103, ROBO4, ROCK1, RPS6KA5, RRM2, S1PR1, SCARA5, SELE, SERPINH1, SFN, SFRP4, SHC2, SHE, SHMT2, SIGIRR, SIX1, SKA3, SLC2A1, SMAD5, SMC1B, SOCS1, SOCS3, SOX17, SOX2, SPC25, SPN, SPP1, SPRY1, SUV39H2, TCEAL1, TEK, TGFBR2, THBS2, TIGIT, TLX1, TNF, TNKS2, TNN, TRIP13, TSPAN7, TWIST2, TYK2, UBE2C, UBE2T, VEGFA, VEGFD, VIT, WDR77, WNT10A, WNT5B, WNT6, WT1, XRCC2, ZFPM2, ZIC2
Column: 13058_2026_2330_MOESM1_ESM.xlsx-PABC-BF_vs_non-PABC-DEGs_from_PABC-BF_vs_non-PABC

Genes (102): ABCA8, ACVR1C, ALDH1A1, ANLN, ASPM, ATAD2, AURKA, AXIN2, BAD, BBC3, CACNA2D1, CCNA2, CCNB1, CD1E, CD274, CDC14B, CDC20, CDKN3, CHEK2, CKS1B, CLEC5A, CTSW, CXCL12, DDB2, DEPDC1, DLGAP5, DLL4, DSC2, DTX3, ENPP2, EYA4, FGF18, FHL1, FLT3, FOXM1, GADD45B, GGH, GRIN1, GRIN2A, GZMM, HBB, HOXA9, IBSP, ID1, IGF1, IL11RA, IL4R, ITGB1, JAM2, KAT2B, KIAA0040, KIF2C, LEP, LFNG, LTB, MAD2L1, MAF, MAP2K4, MCM2, MELK, MFNG, MKI67, MMRN2, MUS81, MYCT1, NDC80, NEIL3, NFATC1, NGFR, NPEPPS, NSD1, OGN, PGK1, PIM1, PLA2G2A, PRC1, PSMB10, PTEN, PTGDS, RASGRF2, RELN, RNF103, ROCK1, RRM2, S1PR1, SACK1D, SCARA5, SFRP4, SHMT2, SMAD5, SOX17, SP1, SPC25, TGFB1, TGFB3, TNN, TRIP13, TTK, TYK2, UBE2C, WT1, ZEB1
Column: 13058_2026_2330_MOESM1_ESM.xlsx-PABC-PW_vs_non-PABC-DEGs_from_PABC-PW_vs_non-PABC

Genes (182): ABCA8, ACTR3B, ACVR1C, ACVRL1, ALDH1A1, ANLN, APOD, APOE, ARID1A, ASPM, ATM, ATOSA, AXIN2, BBC3, BLM, BMPR1B, BTG2, CACNA1D, CCL21, CCNA2, CCNB1, CCNE1, CCNE2, CCR2, CD163, CD19, CD1E, CD27, CD274, CD84, CDC20, CDC25A, CDC25C, CDCA5, CDK1, CDK4, CDKN3, CEACAM5, CFD, CHAD, CHI3L1, CHRNA5, CKS1B, CMKLR1, CNTFR, COL2A1, CXCL12, CXCL9, CYBB, DDB2, DEPDC1, DKK1, DLGAP5, DLL1, DSC2, DTX1, DTX3, DUSP4, E2F5, EGLN2, EIF3B, ELK3, ELOVL2, ENO1, ENPP2, EP300, EXO1, FLI1, FLT3, FOXM1, GGH, GPR160, GRB2, GRIN1, GZMM, HDAC5, HEMK1, HLA-C, HOXA9, IGF1R, IL10RA, IL3RA, IL6R, ITPR1, JAG2, JAK1, JAK2, JAM2, KAT2B, KIAA0040, KIF23, KIF2C, LEF1, LEPR, LFNG, LTB, MAD2L1, MAF, MAP2K4, MAP3K12, MCM2, MCM3, MELK, MEOX2, MFNG, MKI67, MLLT3, MLPH, MMP9, MMRN2, MUC1, MUS81, MYBL2, MYC, MYCT1, NAT1, NCAM1, NDC80, NEIL1, NGFR, NPEPPS, NRCAM, NUDT1, OCLN, ORC6, PAX8, PDCD1, PECAM1, PGK1, PHGDH, PIK3CG, PIK3R3, PIK3R5, PIP, PLA1A, PLCB1, PRC1, PSMB10, PSMB7, PTEN, PTGDS, PTTG1, PYCARD, RAC2, RAC3, RAD51, RASGRP1, RFC4, RNF103, ROBO4, RORA, RPS6KB1, S1PR1, SACK1D, SCARA5, SCUBE2, SHC2, SIDT1, SIGIRR, SMAD3, SMAD5, SOX17, SOX9, SP1, SPC25, SPN, TAPBP, TCEAL1, TFF1, TFF3, TGFB1, TGFB3, TLR4, TNF, TRIP13, TSPAN7, TTK, TYK2, TYMS, UBE2C, WIF1, ZEB2
Column: 13058_2026_2330_MOESM1_ESM.xlsx-PABC-GS_vs_non-PABC-DEGs_from_PABC-GS_vs_non-PABC

Paper: PMC13679268
